Paper: PMC7552559
Source: Rummagene, which extracts columns of genes from supplementary tables. Genes are given as human symbols even where the study used another organism, and not in the table's order.

Column: 12967_2020_Article_2551.nxml--Gene
Caption: men and 361 women, the median age of the study population was 54 years (P**2**)  Genotype distributions of SNPs in IS patients and controlsACYP2MYNNTERTKRT80LOC112268248ZNF676ZBTB46
Genes (6): MYNN ACYP2 KRT80 ZBTB46 TERT ZNF676
